Paper: PMC7047335
Gene lists read by software from the paper's tables and supplementary files (Rummagene). Names were converted to human gene symbols, whatever the organism studied; row order is not kept.

Column: fpsyg-11-00265.nxml--Unnamed_1
Caption: Their VA on the Chinese Tumbling E Chart was better than 0.8 (20/25) (see **Table 1**)  Observer characteristicsSubS1S2S3S4S5S6S7S8S9S10S11S12S13S14S15S16S17S18S19S20S21S22S23S24S25S26S27S28
Genes (16): RPS21, RPS27, RPS28, RPS5, RPS17, RPS26, PSMD1, RPS18, RPS20, RPS16, RPS23, RPS25, RPS24, RPS19, RPS15, RPS13
